Paper: PMC9685320
Source: Rummagene, which extracts columns of genes from supplementary tables. Genes are given as human symbols even where the study used another organism, and not in the table's order.

Column: Table3.CSV--Hugo_Symbol
Caption: Click here for additional data file
Genes (373): TTN, CACNA1S, POM121L12, CABIN1, ROBO1, LRFN5, DSC3, MTMR12, CEP250, SETBP1, GRHL3, TEX15, CLCNKB, DCAF12L1, PCDHB6, SEMA3E, CALN1, GRM8, DNAI3, CUX2, SPATA31G1, SACS, ADGRD1, DHX30, OR2T3, ABLIM3, ABCC5, PDE11A, HEPHL1, AFM, RB1, TBC1D8, CTNND2, AMPD1, EGFR, GALNT17, ABCC4, DCDC1, CPSF1, ATRX, SCAF4, LAMA1, BRCA1, PTPN3, SETD2, SCN5A, ADAMTSL1, OR1N1, TUBA3C, ARFGEF3, ZSCAN18, MRGPRE, FLG, INTS6L, DPP10, RASAL1, ZBTB20, COL22A1, ADAMTS3, SH3RF2, KDR, ZFHX3, DYNC1I1, COL6A3, MAST1, CHRDL1, KCNC2, OR4N2, SRCAP, KCNA4, DNAI4, GPR37, KCTD16, GRM3, GABRB2, SLC4A1, ENPEP, VWF, RIMS2, EPHB2, NF1, ZFYVE26, SEMG1, PLEKHG4B, ABCA9, ABCB4, FBN2, PRDM9, FAM47C, PKD1L2, SP100, SLCO6A1, TCF12, MAGEA6, CDH18, KDM2B, ATP11A, ELMO1, BRWD3, MEGF8, MYOM1, GABRA1, MAP3K9, DNAH5, MYO9B, AGAP3, RB1CC1, ABCC9, TJP1, GRM6, SFI1, SPTA1, ULK2, TRAT1, PCDHGB3, ADAM29, ST18, VAV2, DSG3, GLIS1, CNGA1, RELN, ZNF536, ZDBF2, TRPM2, DNAH7, CDH1, PCDHGA1, TRHDE, ZNF608, PCDH11X, THOC2, PABPC1L, ASCC3, TRIM51, SDK1, FZD9, DNAH2, PCDHA3, USP35, CARD11, MYO7B, MUC5B, KRTAP4-6, SPTBN4, FLG2, PRKG2, TMPRSS6, SLC13A2, IDH1, NLRP12, SYT16, CHD5, PHLPP1, YY1AP1, TIAM2, CENPF, STXBP5L, ZNF81, CDH9, SPAG17, IGHMBP2, DOCK2, LAMA5, ANKHD1, CADPS, SKIC2, SRMS, SYN3, TRPM3, AOX1, KIAA0232, ODAD2, NUP205, CNTNAP3, HTR5A, ARHGEF16, NWD1, AHNAK2, ARAP2, SHANK1, PTEN, CDKN2A, MYO1D, AHNAK, ATCAY, MPO, EPHA10, WDR90, PDGFRA, APC, ALDH3A1, SIPA1L3, OR2Z1, SPEF2, CACNA2D1, TNFSF14, OR13G1, GRIK3, SLC5A7, PIK3CG, GABRA6, CIC, HCN1, SMARCA1, IL4R, MYOCD, RBMS3, NRK, GAS2L2, TENM4, FHOD3, IFT172, COL1A2, DGKZ, COL4A2, DICER1, FAT2, BBS9, CARD6, PSD4, ZNF423, SPHKAP, CACNA1E, CUL1, EP400, NLRP7, CHL1, LILRA6, PEAR1, CDK13, SORCS1, DOCK5, HIRA, LRRIQ1, TRIML1, BLTP3B, PLCG2, VPS50, KEL, ADCY1, SCN9A, TBXT, OR9G4, ATP2B3, HECW1, SMG1, CD209, ARHGEF5, ANO2, NLRP11, PLCXD3, HHIPL2, COL6A2, SBSN, PEG3, ZFP42, PROKR2, RTL3, CPNE8, SERPINB7, MC3R, UGGT1, KIF1B, ITSN1, ZPBP, RNF213, CTTNBP2, FN1, GABRA4, UBE3C, DLC1, DNAH3, PTPRS, ADAMTS15, SVOPL, DROSHA, LZTR1, PCDHA7, OBSCN, RXFP1, LRFN2, BCAR3, ZNF28, SLCO5A1, DEPDC5, NOD1, TCHH, USP6, TLL1, ABCA5, COL5A1, BRAF, ADAMTS12, INPP5J, PCDHB13, MAG, GFRAL, COL11A2, PRPF8, UNC13C, PTPN11, TMEM132D, CHD3, F8, DNAH17, SEMA3C, PKHD1, IDH2, CACNA1B, TSGA13, FBXW10, LRRC66, MROH2B, CREB3L3, F5, EPPK1, PIK3CB, HYDIN, LY75, FAM135B, CRACDL, RASGRF2, PCLO, SLC9A7, REXO1, PCDHA12, RBM19, KSR2, NOTCH1, ABCB1, SULT1B1, NUP153, ST14, OR52B2, MATN4, TYK2, CNTNAP2, STAG2, CRTAC1, INSRR, RYR2, RESF1, MYH13, DNHD1, SLC26A3, PDE4DIP, MUC17, NOS3, DNAH11, DCC, HELZ, LRRK2, CACNA1D, TRAPPC8, ANK2, TRPV5, RANBP17, SLIT3, PCDHA8, IRAK3, PPP1R3A, OR2T6, KCNH1, XIRP2, GPR179, KCNQ5, FUBP1, PCDHGB2, ROR2, TRPV4, PHKA1, TP53

Column: Table1.XLSX-Sheet1-Gene_Name
Caption: Click here for additional data file
Genes (163): AK1, POLA2, PDE3B, PRPS1L1, POLR2J, POLR3G, PDE7A, NUDT9, NUDT2, ATIC, DCK, ENTPD8, PDE4A, NME3, ADCY3, ADCY6, ADSS1, TPMT, MAT2A, NME2, NME1-NME2, PDE6G, NME4, ADCY8, PRIM2, PNPT1, PDE4B, ADSL, GRM5, POLR3H, POLD1, PFAS, GUCY1B1, PDE7B, PDE6A, PDE6C, POLR2K, PDE10A, ADCY7, PDE8B, NME5, ADA, NT5C, GUCY2C, POLR1H, PRIM1, DGUOK, URAD, CANT1, ADCY5, ADCY1, PDE6D, POLR2C, AK2, RRM2, POLR2F, AMPD1, FHIT, ENTPD2, ADK, POLR2L, NT5C1B, POLR2I, PRPS2, ALLC, AMPD3, PAICS, PDE8A, POLR1E, ENTPD5, GMPS, PAPSS1, ENTPD3, POLR2B, POLD4, NT5E, PKLR, XDH, PDE9A, POLR2J2, NME1, PDE6B, PPAT, PDE4D, IMPDH1, PKM, POLE2, ADCY4, ADSS2, POLR3GL, GUCY2D, POLR3D, POLE3, PDE2A, POLR3A, POLE4, POLR2A, POLR2J3, AK7, RRM1, ITPA, POLR3K, PDE1B, ENPP1, AK5, GUCY2F, PNP, POLR2E, GART, HPRT1, POLD3, POLR2H, POLR1D, ADCY10, PDE1A, ENTPD6, PDE4C, PRUNE1, NT5C3A, PDE5A, GMPR2, POLR1A, NT5C2, ENPP3, AOX1, POLD2, ENTPD4, NPR2, POLE, NME7, ADCY9, PRPS1, POLR3B, AK4, ADPRM, PDE1C, GDA, POLR1B, POLR2D, GMPR, POLR3C, POLA1, PDE6H, NPR1, IMPDH2, POLR3F, RRM2B, POLR2G, NME6, GUK1, NUDT5, NT5C1A, PDE11A, POLR1C, NT5M, ENTPD1, GUCY1A1, APRT, PDE3A, GUCY1A2, ADCY2, PAPSS2, AMPD2

Column: Table1.XLSX-Sheet1-Ensembl_ID
Caption: Click here for additional data file
Genes (162): PRUNE1, GUCY2D, NT5E, POLR3D, POLA1, NT5C, NPR2, ENTPD8, PDE10A, AK4, POLR2J2, POLR2J, GART, AMPD3, AK5, PAPSS2, XDH, POLR2E, ENTPD2, PDE6C, NT5C3A, POLR2A, APRT, AMPD2, AK7, GDA, GRM5, PFAS, ADCY9, POLR3B, PDE6B, ALLC, PDE3A, NUDT9, POLE4, ADK, POLR2C, PDE9A, GMPS, POLR1C, TPMT, HPRT1, ATIC, POLR2B, POLR1D, NT5C2, NT5C1A, PDE6G, AMPD1, GUCY1A1, ENTPD6, AK2, ENPP3, PDE1A, POLE3, IMPDH2, NUDT2, PDE2A, PRPS2, ITPA, PDE8A, POLR2H, RRM1, DGUOK, NUDT5, GUCY2C, PAICS, ADCY4, POLR1B, ADPRM, GUCY2F, ENPP1, AOX1, ADCY3, POLR3K, PNP, PRPS1, NT5M, POLR2I, PRIM1, PDE7A, PDE1C, PDE8B, NME1-NME2, PNPT1, NPR1, MAT2A, PDE4B, ADA, PDE3B, DCK, PDE5A, PDE1B, POLR2K, ADSS1, PDE4C, POLR2D, POLE2, ADCY7, ADSS2, POLD1, IMPDH1, PRIM2, PDE6H, FHIT, ADCY6, GMPR, ADCY2, NME2, POLR2L, POLR3H, RRM2B, POLR3G, RRM2, GUK1, POLR2G, CANT1, PDE7B, PDE11A, NME3, ADCY5, POLR3C, PAPSS1, NT5C1B, PDE6A, POLR1E, NME4, NME7, PKM, ENTPD5, ENTPD4, AK1, POLD4, URAD, POLA2, NME1, ADSL, GMPR2, ADCY8, POLR3A, NME6, POLR2F, PDE4A, POLR3F, POLE, ADCY10, PRPS1L1, GUCY1B1, GUCY1A2, PDE6D, POLR1A, PPAT, PKLR, POLD3, ENTPD1, NME5, POLR3GL, POLR1H, ENTPD3, ADCY1, PDE4D, POLD2

Column: Table4.CSV--Hugo_Symbol
Caption: Click here for additional data file
Genes (52): COL22A1, PTEN, RELN, PCDH11X, POM121L12, NOTCH1, PKHD1, RYR2, TP53, TTN, SCN9A, PDE6B, SLCO5A1, PCMTD1, AHNAK2, LAMA1, CALN1, RB1, RIMS2, DNAH2, NF1, ZFP42, SPTA1, IDH1, COL6A3, INPP5J, HYDIN, OBSCN, CDH9, MC3R, KEL, GRM3, CUL1, CREB3L3, ARHGEF5, TRIML1, SVOPL, TRPM2, SEMA3C, SLIT3, SMARCA4, ADAM29, ATRX, PSD4, EGFR, KIF1B, OR4N2, CIC, TRAT1, MRGPRE, LRFN5, FUBP1
